Paper: PMC7881037
Source: Rummagene, which extracts columns of genes from supplementary tables. Genes are given as human symbols even where the study used another organism, and not in the table's order.

Column: 42003_2021_Article_1722.nxml--Gene
Caption: yielded candidates that might have functional implications in AD pathogenesis (Fig. 3d, e; Table **1**)  Top ten differentially expressed genes common between the APP and NDC neurons and between the Iso and APP neuronsPEG3MEG3ZNF208ZNF736PCDHGA7TBX1CRLF1MAPK8CNTNAP4SASH1
Genes (9): PEG3, CRLF1, TBX1, MAPK8, PCDHGA7, ZNF208, ZNF736, CNTNAP4, SASH1
